Paper: PMC7596585
Source: Rummagene, which extracts columns of genes from supplementary tables. Genes are given as human symbols even where the study used another organism, and not in the table's order.

Column: fonc-10-558596.nxml--Gene_symbol
Caption: 13 genes. The full name and regression coefficient of each gene were summarized in **Table 2**  List of 13 autophagy-related genes (ARGs) in the prognostic gene signatureUSP10ATF6MAPK9BIDFOSMAP1LC3ASPHK1GRID1IKBKBRAB24CFLARWDR45RAF1
Genes (13): CFLAR, RAF1, BID, WDR45, FOS, RAB24, ATF6, SPHK1, GRID1, IKBKB, USP10, MAP1LC3A, MAPK9
